Paper: PMC8636868
Gene lists read by software from the paper's tables and supplementary files (Rummagene). Names were converted to human gene symbols, whatever the organism studied; row order is not kept.

Column: jvms-83-1674.nxml--Gene
Caption: in this study were obtained from previously published works [1, 14] as shown in **Table 1**  Antioxidant and related gene primers used for real quantitative polymerase chain reaction analysesACTBSOD1CATGPXHO-1TXNRD1NRF2Keap1TGFB1NFKBBax
Genes (6): ACTB, CAT, HMOX1, SOD1, TGFB1, TXNRD1
